Gene lists read by software from the paper's tables and supplementary files (Rummagene). Names were converted to human gene symbols, whatever the organism studied; row order is not kept.

Genes (6): HLA-DQB1 HLA-C HLA-A HLA-DQA1 HLA-B HLA-DRB1
Column: 13073_2015_Article_145.pdf-5-HLA_gene

Paper: PMC4407542
